Paper: PMC11134877 (part 2 of 3)
Source: Rummagene, which extracts columns of genes from supplementary tables. Genes are given as human symbols even where the study used another organism, and not in the table's order.

Column: mmc2.xls-list4-Gene_Symbol
Genes (2242): A2M, A4GALT, AADAT, AASDHPPT, ABAT, ABCA1, ABCA7, ABCA8, ABCA9, ABCB6, ABCC1, ABCC9, ABCG2, ABHD2, ABTB1, ACACB, ACAP1, ACAT1, ACKR1, ACKR4, ACOT7, ACOT9, ACSL1, ACSS2, ACTA2, ACTG2, ACTN1, ACVR1, ACVR1B, ACVR2B, ADAM12, ADAM19, ADAM22, ADAMTS16, ADAMTS8, ADAMTSL4, ADAT2, ADCY2, ADD3, ADGRA3, ADGRB2, ADGRD1, ADGRE5, ADGRG1, ADGRL2, ADGRL3, ADH1B, ADK, ADSL, AEBP1, AFG1L, AFM, AFMID, AFP, AGAP2, AGBL2, AGMO, AGRN, AGT, AGXT2, AHCY, AHNAK, AHNAK2, AIG1, AK4, AKAP12, AKAP6, AKR1B10, AKR1B15, AKR1C1, AKR1C3, AKR1D1, AKR7A3, ALAS1, ALDH18A1, ALDOB, ALG1L2, ALG3, ALG8, ALOX5AP, ALPI, ALPK3, AMACR, AMHR2, AMOT, ANGPTL1, ANGPTL2, ANGPTL3, ANKRD18A, ANKRD22, ANKRD29, ANKRD44, ANKRD50, ANO10, ANTXR1, ANXA1, ANXA10, ANXA13, ANXA3, ANXA8, ANXA8L1, AOC3, AP3M2, APBB1IP, APEX1, APH1B, APOA2, APOBEC3F, APOH, APOL1, APOL2, APOL6, AQP1, AQP9, AREG, ARG2, ARHGAP1, ARHGAP19, ARHGAP21, ARHGAP30, ARHGAP44, ARHGDIB, ARHGEF1, ARHGEF10L, ARHGEF25, ARID3A, ARID5A, ARL14, ARL15, ARL4A, ARL4C, ARLN, ARPC1B, ARRDC5, ARSD, ARSL, AS3MT, ASAP1, ASB2, ASB3, ASCL1, ASPN, ASTN2, ASXL3, ATAT1, ATF1, ATF3, ATF7IP2, ATG4B, ATIC, ATL3, ATOH1, ATP1A2, ATP1B1, ATP2B4, ATP5F1C, ATP6AP1, ATP6V1B2, ATP6V1F, ATP7B, ATP8A1, ATPSCKMT, ATXN7L1, AURKB, AVIL, B2M, B4GALNT3, BACE2, BAG2, BAG3, BAG5, BAK1, BAMBI, BANK1, BCAM, BCAP31, BCKDHB, BCL2L1, BCL2L15, BCL3, BCL6, BCL9, BCO1, BCOR, BDKRB1, BEND4, BEND7, BET1, BEX2, BEX4, BEX5, BIN2, BIRC3, BLID, BLK, BMAL1, BMERB1, BMP2K, BMP4, BMP5, BMX, BNIP2, BOC, BRD3, BRINP3, BSPRY, BST2, BTBD2, BTBD7, BTBD9, BTN2A2, BTN3A2, BTN3A3, BUB1B, BUD13, C17orf78, C19orf33, C1QTNF6, C1R, C1S, C1orf50, C1orf54, C1orf56, C1orf74, C2orf15, C3, C3orf70, C4orf46, C5AR1, C6, C6orf52, C7, CA7, CA8, CAB39L, CABLES1, CACHD1, CACNA1A, CACNA1C, CACNA1D, CACNA1G, CACNA1H, CACYBP, CALB2, CALD1, CALHM2, CAMK2G, CAMKMT, CAMKV, CAMTA2, CAP2, CAPN3, CAPN6, CARD16, CARD6, CARS2, CASP1, CASQ2, CAV1, CAVIN1, CAVIN2, CAVIN3, CBR1, CBX2, CBX7, CBY1, CCDC107, CCDC18, CCDC198, CCDC24, CCDC34, CCDC51, CCDC8, CCDC80, CCL2, CCL21, CCL28, CCNA2, CCNB1IP1, CCNB2, CCNF, CCNG2, CCNJL, CCPG1, CCR1, CCR4, CCR7, CCS, CCSER2, CCT8, CD151, CD163, CD180, CD22, CD37, CD3D, CD3E, CD40, CD44, CD48, CD52, CD53, CD55, CD69, CD7, CD72, CD74, CD79A, CD84, CD96, CDC23, CDC42EP3, CDC42SE2, CDC45, CDC6, CDC7, CDCA2, CDCA5, CDCA7, CDCA8, CDH12, CDH18, CDH5, CDK1, CDK10, CDK16, CDK2, CDK20, CDK4, CDK5RAP2, CDK6, CDKN1C, CDON, CEACAM19, CEACAM20, CEACAM5, CEACAM6, CEL, CELF2, CELF3, CENPL, CENPO, CENPU, CENPV, CEP295NL, CEP72, CES1, CES4A, CFAP221, CFAP54, CFAP68, CFD, CFDP1, CFH, CFHR2, CFL2, CFTR, CHCHD10, CHCHD6, CHEK1, CHGA, CHID1, CHPF, CHPT1, CHRDL1, CHST11, CHST9, CHTOP, CHUK, CIB2, CIBAR1, CIITA, CILK1, CIMAP3, CKMT1A, CKMT1B, CKS2, CLC, CLCA1, CLCN1, CLDN1, CLDN15, CLDN6, CLIC2, CLIP1, CLP1, CLRN1, CLTB, CMPK1, CNEP1R1, CNKSR1, CNN1, CNOT10, CNTFR, CNTN1, CNTN6, CNTNAP2, CNTNAP3, CNTNAP3B, COL15A1, COL18A1, COL1A1, COL24A1, COL27A1, COL4A2, COL9A1, COMT, COPG2, COPZ2, COQ10B, CORO1A, COX11, COX7A1, COX7A2L, CPA3, CPNE5, CPVL, CR1, CR1L, CR2, CRABP1, CRABP2, CREB3, CRELD1, CRIP1, CRISPLD1, CRISPLD2, CRLF3, CRMP1, CRYAB, CRYBA2, CSF1, CSF2RB, CSMD3, CSRNP1, CSRP1, CSTF1, CSTF2T, CSTF3, CTPS1, CTSA, CTSE, CTSG, CTSK, CTSS, CTSV, CTSZ, CUBN, CUEDC1, CUL7, CXCL3, CXCL5, CXCL8, CXCL9, CXCR5, CXXC4, CXorf65, CYBRD1, CYCS, CYLD, CYP1B1, CYP2U1, CYP2W1, CYP3A4, CYP3A7, CYP4F11, CYP4F12, CYP4F2, CYP51A1, CYRIA, CYSRT1, CYSTM1, CYTH1, CYTH4, DAAM2, DACH1, DBNDD2, DBP, DBT, DCAF16, DCAKD, DCLK1, DCUN1D5, DCX, DDB1, DDR2, DDX1, DDX5, DEFA5, DEFA6, DENND10, DENND11, DENND2B, DEPDC1, DERA, DES, DGAT2, DGCR6, DGKA, DGKD, DGKG, DHFR, DHX33, DHX34, DHX9, DIABLO, DIAPH3, DIO3, DIPK1B, DKK3, DLGAP5, DLL1, DLX1, DMAC1, DMAP1, DMKN, DMPK, DNAJB5, DNAJC10, DNAJC13, DNALI1, DNMT3A, DOCK11, DOK1, DOK2, DPP10, DPT, DPY19L3, DPY19L4, DPYD, DPYSL3, DRC11, DRC8, DSTN, DTL, DTX3, DTYMK, DUOX2, DUS3L, DUSP1, DUSP12, DUSP15, DUSP16, DUSP2, DUSP9, DYNLT2B, E2F8, EBF1, EBF2, EDA, EDN3, EDNRB, EDRF1, EEF1B2, EEF1E1, EEF2KMT, EEFSEC, EEIG1, EEPD1, EFCAB11, EFCC1, EFHD2, EFNB1, EGFL6, EGR3, EHMT2, EIF3E, EIF3H, EIF3L, EIF3M, EIF4E3, ELOVL2, EME2, EMID1, EMP1, ENC1, ENOSF1, ENPP5, ENTPD1, ENTREP1, EOGT, EPAS1, EPB41L3, EPHA2, EPHX1, EPS15, ERLIN2, ERP27, ERRFI1, ERV3-1, ERVFRD-1, ESPL1, ESRP1, ESRRG, ETF1, ETFDH, ETNK2, ETS1, ETS2, ETV1, ETV5, ETV6, ETV7, EVI2A, EXOC7, EZH2, F10, F13A1, F2R, F2RL1, F7, FABP3, FABP4, FAH, FAM107B, FAM114A2, FAM133B, FAM20A, FAM216B, FAM241A, FAM86B1, FANCA, FANCE, FANCI, FAP, FARSA, FAS, FASTKD2, FBL, FBLN2, FBN2, FBXL6, FBXO17, FBXO27, FBXO32, FBXW8, FCER1G, FCER2, FCGBP, FCGR2A, FCGR2B, FCGR2C, FCMR, FCRL1, FDCSP, FER1L6, FGA, FGB, FGD1, FGF7, FGF9, FGFR2, FGFR3, FGFR4, FGG, FGL2, FGR, FHIT, FHL1, FHL2, FHL5, FIBIN, FILIP1, FILIP1L, FLNA, FLNC, FLRT3, FLYWCH2, FMN1, FMNL1, FMO1, FMOD, FN3K, FNBP1, FNDC1, FNDC5, FNTA, FOSB, FOSL1, FOSL2, FOXA1, FOXF2, FOXM1, FOXN3, FOXP4, FOXRED2, FPR3, FRMD5, FRRS1, FRZB, FSCN1, FTCD, FUBP1, FUCA2, FUT3, FUT6, FXN, FXYD1, FXYD3, FYB1, FYB2, FZD3, G0S2, G6PC1, GABARAPL1, GABBR2, GABRB2, GABRB3, GADD45B, GAL3ST1, GALC, GALNT10, GALNT14, GALNT17, GALNT5, GALR2, GAMT, GAS2L1, GAS2L3, GAS7, GATA5, GBP1, GBP2, GBP3, GBP4, GCC2, GCG, GCNT1, GCNT3, GCSH, GDF15, GDPD2, GDPD5, GEM, GFOD1, GFPT2, GGA2, GGH, GGN, GGT6, GHR, GIMAP1-GIMAP5, GIMAP4, GINS1, GINS2, GIP, GIPC3, GJA1, GJB2, GJB3, GLB1L, GLB1L2, GLDC, GLIPR1, GLMP, GLOD4, GLRX, GLYAT, GLYCTK, GMNN, GMPR, GNA14, GNG2, GNG4, GNG7, GNPDA1, GPAM, GPC3, GPC6, GPN1, GPNMB, GPR132, GPR155, GPR157, GPR173, GPR183, GPR35, GPR39, GPRC5A, GPRC5B, GRAMD1B, GRAP2, GREM1, GREM2, GRIA2, GRIA4, GSDMB, GSE1, GSKIP, GSN, GSR, GSTA1, GSTA2, GSTA4, GSTCD, GSTM1, GSTO1, GSTO2, GTF2A1, GTF2A1L, GTF2H1, GTF2H2, GTF2H2C_2, GTF2IRD1, GTF3C2, GTPBP1, GTPBP10, GTSE1, GUCA2A, GUCA2B, GXYLT2, GYG2, GYPC, GZMA, GZMK, H1-1, H1-2, H1-4, H1-5, H2AC11, H2AC14, H2AC15, H2AC16, H2AC21, H2AC25, H2AC8, H2AX, H2AZ1, H2BC11, H2BC12, H2BC13, H2BC14, H2BC18, H2BC21, H2BC26, H2BC3, H2BC5, H2BC9, H3C10, H3C11, H3C2, H3C3, H3C7, H4C11, H4C4, HABP2, HACD1, HACD3, HADH, HAL, HAND1, HAVCR1, HBA1, HBA2, HBB, HBEGF, HCLS1, HDAC1, HDAC4, HDAC7, HELLS, HEMK2, HEPACAM2, HEXIM2, HHAT, HHIP, HIBCH, HIC2, HIF1A, HIF3A, HIVEP2, HIVEP3, HJURP, HLA-A, HLA-B, HLA-DMA, HLA-DMB, HLA-DQA1, HLA-DQA2, HLA-DRA, HLA-E, HLA-F, HLA-G, HMCN1, HMCN2, HMGCS2, HNF1A, HNF4A, HNMT, HNRNPC, HNRNPF, HOOK2, HOXA3, HOXA5, HOXA6, HOXB5, HOXB6, HOXD3, HPGDS, HPN, HPS4, HPSE2, HSBP1, HSD11B2, HSD17B14, HSP90B1, HSPA2, HSPA4L, HSPA6, HSPB1, HSPB3, HSPB6, HSPB7, HSPB8, HSPD1, HSPE1, HSPG2, HTR1D, HTR3A, HUNK, HVCN1, HYDIN, ICA1, ICOS, ID2, IER3, IFI27, IFITM2, IFITM3, IGDCC3, IGF2BP1, IGF2BP3, IGFALS, IGFBP4, IGFBP5, IGFBP6, IGFBP7, IGLL5, IGSF10, IGSF3, IGSF9, IGSF9B, IKBKB, IKZF1, IKZF3, IKZF4, IL10RA, IL13RA1, IL15RA, IL16, IL18BP, IL18RAP, IL1B, IL1R1, IL2RA, IL2RB, IL32, IL33, IL33R, IL40, IL4R, IL6, IL6R, IL6ST, IL7R, ILF3, IMMP2L, IMPDH1, INHBA, INO80E, INPP1, INPP5D, INPP5J, INTS4, IP6K2, IPCEF1, IPO4, IPO9, IQGAP1, IRAG1, IRAK2, IRF1, IRF4, IRF9, IRS1, ISG15, ISG20, ISX, ISYNA1, ITGA5, ITGA6, ITGA8, ITGB1, ITGB3, ITGB3BP, ITGB4, ITGB6, ITIH5, ITLN2, ITPA, ITPR1, ITSN2, JADE3, JAK1, JAM2, JCHAIN, JUNB, JUND, KANSL1L, KAT2B, KAT8, KAZN, KBTBD6, KCNA3, KCND3, KCNH2, KCNH6, KCNIP1, KCNIP2, KCNJ8, KCNMA1, KCNMB1, KCNMB2, KCNN3, KCNQ1, KCNQ4, KCTD21, KDM6B, KDM7A, KEL, KIAA0040, KIAA0930, KIAA1549, KIAA1958, KIF12, KIF13A, KIF15, KIF16B, KIF18B, KIF20A, KIF22, KIF26A, KIF26B, KIF4A, KIFC1, KIT, KLF4, KLF6, KLF9, KLHL13, KLHL2, KLHL20, KLHL5, KLK1, KLK12, KLRB1, KLRC4-KLRK1, KNTC1, KRABD1, KRT20, LAMA2, LAMB3, LAP3, LAPTM4B, LAPTM5, LAX1, LBH, LCMT1, LCN12, LCN2, LCOR, LCP2, LDAH, LDHA, LDHB, LDLRAD4, LEF1, LEMD2, LGALS14, LGALS9, LGALS9B, LGALS9C, LGI1, LGI2, LGI4, LGR5, LHFPL6, LIFR, LIMS2, LIN9, LLGL1, LMAN2L, LMNB1, LMO3, LMOD1, LPIN1, LPP, LRATD1, LRATD2, LRIG2, LRP10, LRP2, LRPAP1, LRRC17, LRRC3, LRRC31, LRRC58, LRRC61, LRRC8B, LRRFIP1, LRRFIP2, LRRK1, LRRK2, LRRN1, LSM7, LSMEM1, LSP1, LTA4H, LTBP4, LUM, LXN, LY96, LYN, LYPD8, LYRM1, LYSMD4, LYZ, MAB21L1, MACIR, MACROD1, MACROH2A2, MAD2L1, MAF1, MAGED1, MAGED2, MAGED4, MAGED4B, MAGEH1, MAL, MAMDC4, MANEA, MAP1LC3B, MAP2, MAP2K3, MAP3K14, MAP3K8, MAPK14, MARCHF3, MASP1, MATN2, MATR3, MBNL1, MBTD1, MCAM, MCCC2, MCL1, MCM2, MCM4, MCM5, MCTP1, MDFI, ME2, MEDAG, MEF2C, MELK, MELTF, MEP1B, MEST, METAP1, METTL2B, METTL6, MFAP2, MFAP5, MFNG, MFSD1, MFSD12, MFSD2A, MFSD6, MGA, MGAM, MGLL, MGME1, MGP, MICA, MICAL2, MICOS10-NBL1, MIF, MILR1, MINPP1, MIPEP, MIS18A, MKI67, MLKL, MMP1, MMP12, MMP19, MMRN1, MNS1, MORC2, MORN4, MORN5, MPPE1, MPZL2, MPZL3, MRAP2, MRPL13, MRPL17, MRPL23, MRPL3, MRPS16, MRPS26, MRPS27, MRPS28, MS4A1, MS4A10, MS4A18, MS4A2, MSANTD3-TMEFF1, MSC, MSH2, MSH5, MSL3, MSLN, MSRB3, MST1, MT1A, MT1E, MT1F, MT1G, MT1H, MT1X, MT2A, MTARC1, MTCL3, MTHFS, MTSS1, MUC1, MVB12B, MVP, MX1, MXD1, MXRA7, MXRA8, MYADM, MYCN, MYH10, MYH11, MYH9, MYL3, MYL5, MYL9, MYLK, MYO1G, MYO3A, MYO5A, MYOF, MYOM3, MYRF, MZT2A, N4BP2, NAA20, NAALADL1, NADK2, NAMPT, NAV2, NBL1, NBPF1, NCAPG, NCF1, NCKAP1L, NCR3LG1, NDNF, NDST3, NDUFAF6, NEFM, NEGR1, NELL1, NELL2, NEO1, NEU1, NEUROD1, NEXN, NFASC, NFATC1, NFKB2, NFKBIA, NGEF, NGF, NHLRC3, NIBAN1, NIPAL2, NIPAL3, NIPSNAP1, NKAIN4, NKD1, NKG7, NLRC5, NLRP1, NMU, NMUR2, NNMT, NOL4, NOL4L, NONO, NOP58, NOSTRIN, NOXA1, NPAP1, NPL, NPR3, NPY, NR1D1, NR1D2, NR1I3, NR3C2, NR4A1, NR4A2, NR4A3, NRAS, NRCAM, NREP, NRK, NRP2, NRXN3, NSG1, NT5DC2, NT5E, NTN4, NTPCR, NTRK2, NTRK3, NTSR1, NUP155, NUP160, NUP205, NUP210, NUP43, NUPR1, NUSAP1, NYNRIN, OAF, OCLN, OGT, OLA1, OLFM3, OLFM4, OLFML2B, OPN3, OPTN, ORC6, OSGEP, OSGIN2, OSMR, OSR1, OSR2, OSTC, OSTM1, OVOL1, OVOL2, OXA1L, P2RX5, P2RY10, P2RY14, P2RY6, P3H2, PABPC1L, PADI2, PAFAH1B3, PAH, PAICS, PALLD, PALMD, PAN3, PAPLN, PAPSS1, PARP12, PARP15, PARP3, PARP8, PARP9, PARVA, PARVB, PARVG, PAX5, PBXIP1, PCBD1, PCDH18, PCDH7, PCDHB10, PCDHB9, PCF11, PCK1, PCLAF, PCNA, PCNX4, PCP4L1, PCSK7, PCYOX1, PCYOX1L, PDCL, PDE1A, PDE1B, PDE1C, PDE3B, PDE4A, PDE4B, PDE4C, PDE4D, PDE5A, PDE7B, PDGFRL, PDK4, PDLIM3, PDLIM7, PDXK, PDZD7, PDZRN4, PEG10, PELI1, PER1, PER3, PEX11B, PFKFB3, PFKP, PGAP2, PGK2, PGM5, PHB1, PHGDH, PHLDA3, PHPT1, PI15, PI4KA, PIGM, PIGN, PIGR, PIGU, PIGV, PIGZ, PIK3AP1, PIK3CD, PIK3CG, PIK3R5, PIM2, PIMREG, PINLYP, PIP5K1C, PITPNC1, PJA1, PKDCC, PKIG, PKMYT1, PLA1A, PLA2G2A, PLA2G2D, PLA2G4C, PLA2G7, PLAAT3, PLAAT4, PLAG1, PLAGL2, PLAUR, PLB1, PLCB1, PLCB4, PLCG1, PLD3, PLEC, PLEK, PLEKHA2, PLEKHA3, PLEKHA6, PLEKHF1, PLEKHO1, PLIN4, PLK3, PLK4, PLN, PLP1, PLPP2, PLPPR4, PLS1, PLTP, PLXNB3, PLXNC1, PMEPA1, PMP22, PMS1, PNCK, PNKD, PNMA3, PNPLA2, PODN, POFUT1, POFUT3, POLD1, POLD4, POLE2, POLR1H, POLR2D, POLR3B, POPDC1, POPDC2, POSTN, PPA1, PPARGC1A, PPARGC1B, PPAT, PPFIA2, PPIC, PPIL1, PPM1A, PPP1R12A, PPP1R12B, PPP1R14A, PPP1R14D, PPP1R15A, PPP1R16B, PPP1R18, PPP1R1B, PPP1R3B, PPP1R3C, PPP1R9A, PPP2R2B, PPP4R2, PPP6R1, PPT1, PRDM1, PRDM11, PRDM16, PRDM5, PRDM6, PRDX4, PRDX6, PRELP, PRKAR1B, PRKCB, PRKCD, PRKCH, PRKCZ, PRKD1, PRND, PRNP, PRR12, PRR3, PRR5, PRR5-ARHGAP8, PRR5L, PRRX1, PRSS2, PRSS50, PRTG, PSD3, PSMB5, PSMB8, PSMB9, PSME1, PSME2, PSMG1, PSPH, PTAFR, PTBP1, PTCH1, PTCH2, PTGDS, PTGER1, PTGER4, PTGFRN, PTGS1, PTGS2, PTH1R, PTHLH, PTMS, PTN, PTPN13, PTPN21, PTPRC, PTPRCAP, PTPRE, PTPRN2, PTPRQ, PTPRR, PTPRU, PTRHD1, PUS7, PVR, PWWP3B, PXDC1, PXK, PXYLP1, PYGM, PYHIN1, PYY, PZP, QDPR, RAB23, RAB27B, RAB30, RAB34, RAB38, RAB3D, RAC2, RACGAP1, RAD51, RAD54B, RADX, RAI1, RALYL, RAMP3, RAP1GAP2, RARB, RARS2, RASAL3, RASGEF1B, RASGRP2, RASSF2, RASSF3, RASSF5, RBBP9, RBM10, RBM24, RBP4, RBPMS, RBPMS2, RCAN1, RCAN2, RCBTB1, RCHY1, REC8, RECQL4, REG1A, REG1B, REG3A, REL, RELB, REN, REP15, RFC2, RFLNA, RFX3, RGMA, RGS1, RGS12, RGS13, RGS16, RGS2, RGS5, RGS9, RHBG, RHOB, RHOBTB3, RHOJ, RIBC2, RIDA, RIIAD1, RILP, RILPL2, RIMS2, RIN2, RINL, RINT1, RIOK3, RIPOR2, RMI1, RMND1, RNASEH1, RNASEH2A, RNASET2, RNF144B, RNF152, RNF170, RNF213, ROBO2, RORA, RPAIN, RPL10A, RPL13, RPL17, RPL22L1, RPL26, RPL27A, RPL7A, RPN2, RPS13, RPS17, RPS19, RPS26, RPS27A, RPS6KA5, RPS9, RRAGD, RRAS, RRP1, RSPO3, RTKN, RTKN2, RTN3, RTP4, RUNDC3B, RUNX1, RUVBL2, RWDD1, RXYLT1, S100A10, S100A3, S100A4, S100A6, S100B, S100G, SACK1D, SACK1F, SACM1L, SALL1, SALL4, SAMD9L, SAMSN1, SAP130, SART3, SASH3, SATB2, SBDS, SBNO2, SCAI, SCD5, SCGN, SCIN, SCML4, SCN11A, SCN7A, SCPEP1, SCRG1, SCRN2, SCTR, SCUBE3, SDC2, SDK2, SDR16C5, SEC61B, SECTM1, SEL1L3, SELL, SEMA3A, SEMA3C, SEPHS1, SERPINA3, SERPINA4, SERPINB1, SERPINE1, SERPINF1, SERPING1, SERTAD1, SESN3, SEZ6L2, SF3A3, SF3B6, SFMBT2, SFPQ, SFRP2, SFRP4, SFXN2, SFXN5, SGCA, SGIP1, SGK1, SGMS2, SGSM1, SH2B3, SH2D1B, SH3BGRL3, SH3RF3, SHFL, SHISA3, SHISAL2A, SIGLEC11, SIK1, SKA3, SKAP1, SKP2, SLAIN1, SLAMF7, SLC14A2, SLC16A1, SLC18A1, SLC18A2, SLC1A3, SLC1A5, SLC20A2, SLC22A3, SLC24A1, SLC25A10, SLC25A20, SLC25A25, SLC25A34, SLC25A35, SLC25A4, SLC26A11, SLC26A2, SLC27A6, SLC29A3, SLC29A4, SLC2A1, SLC2A12, SLC2A4, SLC2A8, SLC30A4, SLC31A2, SLC34A2, SLC35A1, SLC35C1, SLC37A1, SLC37A4, SLC38A11, SLC38A4, SLC38A5, SLC39A7, SLC40A1, SLC41A1, SLC41A2, SLC4A7, SLC52A1, SLC5A1, SLC5A6, SLC60A2, SLC67A1, SLC6A6, SLC7A4, SLC7A6, SLC7A7, SLC7A8, SLC8A2, SLCO3A1, SLFN5, SLITRK4, SLITRK6, SLMAP, SMAD6, SMAP2, SMG8, SMO, SMOC2, SMUG1, SMYD1, SMYD2, SNAI2, SNAP23, SNAPC2, SNCAIP, SNCG, SNRPA, SNRPB, SNRPC, SNRPD1, SNRPE, SNRPF, SNRPN, SNX5, SNX9, SOAT2, SOD2, SORBS1, SOX5, SP100, SP110, SP140, SP140L, SPACA3, SPARCL1, SPATA25, SPATA31G1, SPDEF, SPEF2, SPEG, SPI1, SPIN2A, SPIN2B, SPON1, SPPL2A, SPRY3, SPSB1, SPTLC3, SQLE, SRC, SRGN, SRPRB, SRPX, SRSF12, SRSF6, SSBP4, SSPN, SSUH2, ST13, ST20-MTHFS, ST3GAL6, ST6GAL1, ST6GALNAC3, STAP1, STARD10, STARD4, STEAP4, STING1, STK10, STK17B, STK38L, STK39, STK4, STMN1, STRC, STX11, STYXL1, SUFU, SULF1, SULT1C3, SULT1C4, SULT1E1, SUN2, SUPT3H, SUPT7L, SUSD1, SUSD6, SUV39H2, SV2B, SVIL, SVOPL, SYNM, SYNPO2, SYT17, TAB3, TACR2, TACR3, TADA2A, TAF13, TAGAP, TAGLN, TAGLN3, TAP1, TAP2, TAPBPL, TARS1, TAS2R30, TAS2R5, TBC1D10C, TBC1D20, TBCA, TBX4, TCEA2, TCF21, TCF7L1, TCIM, TCIRG1, TCL1A, TCP11L2, TCTN2, TECR, TES, TESC, TESPA1, TEX10, TFEB, TFEC, TFF3, TFRC, TGFB1, TGFB1I1, TGFB2, TGIF2, THBD, THBS1, THBS2, THBS3, THBS4, THEM4, THEMIS, THG1L, THRB, THY1, TIMELESS, TIMM13, TINAGL1, TIPARP, TLCD1, TLL1, TLN1, TLN2, TLR3, TM4SF1, TM7SF2, TMC8, TMCC3, TMEFF1, TMEM101, TMEM106A, TMEM141, TMEM154, TMEM192, TMEM207, TMEM25, TMEM254, TMEM273, TMEM38B, TMEM47, TMEM54, TMEM71, TMEM74B, TMEM86B, TMEM97, TMLHE, TMOD1, TMPO, TMSB15A, TMSB15B, TMT1A, TMTC3, TMTC4, TNC, TNFAIP2, TNFAIP3, TNFRSF12A, TNFRSF1A, TNFRSF1B, TNFRSF21, TNFRSF9, TNFSF13B, TNIK, TNIP1, TNKS, TNNI3K, TNXB, TOM1L2, TOMM20, TOMM22, TOMM34, TOMM5, TOP3A, TOR1AIP1, TPD52L1, TPM1, TPM2, TPM4, TPRN, TPSAB1, TPSB2, TPX2, TRABD2A, TRAF1, TRAK1, TRANK1, TRAPPC2L, TRAPPC4, TRAPPC6A, TRAPPC9, TREM1, TRIB1, TRIM22, TRIM24, TRIM32, TRIM36, TRIM47, TRIM59, TRIM69, TRMT10C, TRMU, TRPC3, TRPV2, TRUB2, TSEN34, TSPAN11, TSPAN15, TSPAN2, TSPAN6, TSPO, TSPYL4, TSTD1, TTC23, TTC27, TTC31, TTC5, TTC7A, TTK, TTLL12, TTLL4, TTLL7, TTN, TTR, TTYH2, TTYH3, TUSC3, TVP23C, TXNIP, TXNL4B, TXNRD1, TYMS, TYRO3, UBA7, UBD, UBE2C, UBE2T, UBE3D, UCK2, UGGT2, UGT1A1, UGT2B7, UHRF1, UMPS, UNC119, UNC5B, UNC5D, UPK3A, UPK3B, UPK3BL1, UQCC2, USE1, USP30, USP35, USP5, USP54, VAMP1, VAMP5, VASP, VAV3, VCAM1, VCAN, VCL, VDR, VEGFD, VNN1, VOPP1, VPS11, VPS37B, VPS50, VPS72, VPS8, VSIR, VSTM4, VTN, VWA5B2, VWC2, VWF, WARS1, WAS, WDR1, WDR12, WDR18, WDR27, WDR3, WDR36, WDR41, WDR43, WDR90, WEE2, WFDC1, WFDC3, WHRN, WIPF1, WIPF3, XAB2, XPO1, XPO5, XRCC2, XYLB, YARS2, YBX2, YBX3, YPEL3, YPEL5, ZAP70, ZBTB20, ZBTB24, ZBTB26, ZBTB38, ZBTB4, ZC3H12A, ZC3H12D, ZC3HAV1L, ZCCHC4, ZCCHC9, ZDHHC15, ZEB1, ZFP30, ZFP36, ZFPM2, ZIK1, ZKSCAN7, ZNF114, ZNF121, ZNF140, ZNF154, ZNF189, ZNF208, ZNF233, ZNF253, ZNF280B, ZNF283, ZNF3, ZNF320, ZNF322, ZNF334, ZNF33B, ZNF362, ZNF385A, ZNF385B, ZNF423, ZNF454, ZNF502, ZNF514, ZNF518A, ZNF528, ZNF536, ZNF552, ZNF57, ZNF577, ZNF580, ZNF587, ZNF608, ZNF610, ZNF620, ZNF626, ZNF627, ZNF660, ZNF662, ZNF667, ZNF676, ZNF681, ZNF704, ZNF730, ZNF732, ZNF737, ZNF738, ZNF761, ZNF772, ZNF780A, ZNF780B, ZNF814, ZNF844, ZNF85, ZNF852, ZNF875, ZNF888, ZNFX1, ZSCAN2, ZWINT, ZZEF1, ZZZ3

Column: mmc2.xls-list5-Gene_Symbol
Genes (68): ACTA2, AFAP1, ANGPTL3, ARHGAP24, ARHGEF5, B4GALNT2, CAPN6, CARD19, CCDC175, CHRDL1, CIMAP3, CLCN1, COL15A1, COL24A1, CPM, CRYAB, EGF, EGR1, EPB41L4A, EREG, FAM184A, FGFR3, FHL1, FHL2, FOS, FOSB, GCNT3, GNG4, GRIA4, GSS, HOXA7, IFNE, IL40, LYPD8, MYOM3, NFKBIZ, NPAP1, OR2A4, OR2A7, PDE7B, PDLIM3, PFKP, PLTP, PNMA3, PTGER3, PTH1R, PTPRU, RASSF2, RGPD2, RGS9, RIBC2, SAMD4A, SFRP2, SLC16A1, TACR2, TAGLN, TBX4, TINAGL1, TMEM236, TNC, TPD52L1, TRPM6, TSPO, VCL, VSTM2A, WFDC1, YBX1, ZG16

Column: mmc2.xls-list6-Gene_Symbol
Genes (198): ACAP1, ACSL5, ADAM23, ADAM28, ADAMTS1, ALOX5AP, AQP1, ARHGAP20, ARHGDIB, ATP13A4, ATP2B3, ATXN2L, BIRC6, C17orf78, C1QA, C1QB, CABCOCO1, CACNA1G, CACNG7, CBX7, CCDC175, CCL19, CD14, CD163L1, CD180, CD209, CD247, CD44, CD48, CD74, CD79A, CD79B, CDON, CELF3, CENPU, CIITA, CLHC1, CLPTM1, CLTB, CMTM4, COL24A1, CR1, CR2, CRABP1, CSF1R, CTSS, CXCL14, CXCR4, DCANP1, DENND2D, DGKH, DKK2, DLG2, DOCK2, DOCK8, DOK2, EEF1A2, EFNB3, EID1, ELAVL3, EOMES, FANCL, FBN3, FCMR, FERMT3, FGF7, FLOT2, FLT3, FMNL1, FNDC1, FPR3, FYB1, GBP4, GNAO1, GRAP, GRAP2, GRK5, GZMA, HELLS, HLA-A, HLA-B, HLA-DPA1, HLA-DPB1, HLA-F, HMGA1, HOXA3, HOXA5, HOXA7, HOXB5, HSD3B2, IDO1, IL16, IL18RAP, IL32, INPP5D, ITGB2, ITSN2, KCNA1, KCND2, KCNH5, KCNK2, KCNQ5, KCTD5, KIF1A, KIF21A, KIF23, KIF26B, KNTC1, L3MBTL4, LCP2, LGMN, LSP1, LY86, LYPD8, MAPK8IP2, MEIS2, MFNG, MFSD12, MICAL1, MPEG1, MS4A1, MTMR2, NCAM1, NCF1, NEFL, NEFM, NKAIN4, NKG7, NLRC3, NMI, NOS1, NPL, NRCAM, P2RX5, PARVG, PENK, PIK3R5, PIM2, PLAAT4, PLCG2, PLEKHF1, PLPP4, PLPPR5, PLVAP, PPP1R14D, PRKCB, PSMB9, PTGER4, PTH1R, PTPRC, PTPRN2, PTPRU, RAB5IF, RAC2, REEP2, REG1A, RGS14, RIMS1, RIPOR2, RPS26, RPS6KA1, RUBCNL, SAMHD1, SCIN, SCN3B, SEMA4D, SFRP2, SGCD, SGIP1, SH3BGRL3, SIGLEC10, SLAMF7, SLC29A4, SLC38A11, SLC7A14, SLIT1, SP140, SRGN, SRSF2, TAGLN3, TAP1, TBC1D10C, TBX4, TGOLN2, THEMIS, TLR10, TLR6, TMEM160, TNFRSF1B, TXK, UGP2, UGT2B4, USP34, VAMP5, WIF1, YBX1, ZKSCAN7, ZNF366

Column: mmc2.xls-list7-Gene_Symbol
Genes (531): A2M, AADAT, ABAT, ABCA8, ABCC3, ACAP1, ACKR1, ADAM19, ADAMDEC1, ADAMTS1, ADGRA3, ADGRB2, ADGRG7, AFG1L, AFP, AGMO, AGR3, AKNA, AMHR2, ANGPTL3, ANKRD18A, ANKRD22, ANKRD37, ANXA1, APBB1IP, APOBEC3D, APOBEC3F, APOL6, ARHGAP30, ARHGDIB, ARHGEF1, ARK2N, ARL4C, ASNS, ASPN, ASTN2, ATL2, ATP10B, ATP13A4, ATP2A3, ATP8B1, AURKB, BCAT2, BCL2L15, BGN, BIN2, BIRC6, BRCC3, C1QA, C1S, C1orf74, C5, C6, CACNA1D, CALHM2, CAMKV, CAPN6, CAVIN1, CBX7, CCDC175, CCL19, CCL21, CCNA2, CCNB1, CCNB2, CCR7, CD14, CD163L1, CD180, CD1C, CD209, CD247, CD27, CD37, CD3D, CD3E, CD44, CD48, CD53, CD55, CD7, CD72, CD74, CD79A, CD79B, CD96, CDC7, CDH18, CDH6, CDHR3, CEACAM5, CEACAM6, CELF3, CENPU, CHEK1, CHI3L2, CHKA, CIITA, CIMAP3, CLCN1, CLDN6, CLIC2, CLTB, CNTNAP2, COL1A1, COL24A1, CORO1A, CPA3, CPE, CPM, CR1, CR2, CRIP1, CRYAB, CSF1R, CSMD3, CSTF3, CTSK, CTSS, CXCL13, CXCR4, CXXC4, CYBRD1, CYP2C9, CYP4F12, CYP4F3, CYSRT1, DDX11, DEFA5, DENND2D, DGAT2, DIPK2A, DKK3, DLGAP5, DNAJB1, DNALI1, DOK2, DPY19L3, DRC11, DUSP1, EFCAB11, EHF, EME2, EOMES, ERP27, ESRRG, EVL, FANCL, FAXDC2, FCER1G, FCMR, FCRL3, FGF9, FGFR3, FHL2, FIBIN, FLI1, FMNL1, FMNL3, FMO1, FNDC1, FOLH1, FOXM1, FPR3, FREM2, FTCD, FUCA2, FYB1, FYB2, G0S2, GABBR2, GAL3ST1, GALNT10, GBP1, GBP3, GBP4, GDF10, GDPD2, GIMAP1-GIMAP5, GINS1, GLYAT, GLYCTK, GMFG, GNG4, GPC3, GPHRA, GPNMB, GPR35, GRAP, GRAP2, GREM1, GRIA2, GRIA4, GSTA2, GTF2IRD1, GZMA, H3C10, HBB, HCLS1, HELLS, HIC2, HLA-A, HLA-B, HLA-DMA, HLA-DMB, HLA-DOA, HLA-DPA1, HLA-DPB1, HLA-DQA1, HLA-DRA, HLA-F, HPN, HSD3B2, HSPA1A, HSPA1B, HVCN1, IDO1, IFI27, IFI6, IGF2BP1, IGFALS, IGFBP4, IGFBP5, IGFBP6, IGFBP7, IGLL5, IGSF10, IGSF9, IKZF1, IL10RA, IL16, IL2RB, IL32, IL40, IL7R, INPP5D, IQCN, ISG20, ISX, ITGB2, ITGB4, ITLN1, ITM2A, ITSN2, JCHAIN, KCNIP1, KCNIP2, KCNK1, KIF11, KIF12, KIF15, KIF18B, KIF26B, KIFC1, KLHL6, KLRB1, KLRC4-KLRK1, KNTC1, KREMEN1, LAPTM5, LBH, LCN2, LCP2, LEF1, LGALS9, LGALS9B, LGALS9C, LHPP, LIG4, LRIG2, LRP2, LRRC28, LRRC7, LSP1, LST1, LTB, LUM, LY86, LYPD8, LYZ, MACC1, MAL, MAP4K1, MARCHF3, MCAM, MCM2, MCM4, MGAM2, MKI67, MLXIPL, MMP12, MMP19, MMP23B, MMP9, MPEG1, MROH9, MS4A1, MS4A7, MSC, MST1, MT1E, MTCL3, MVP, MYH10, MYL3, MYL5, MYO1F, MYOM3, MYRF, NAE1, NAIP, NBL1, NCAPG, NCF1, NCKAP1L, NDST3, NEFM, NGEF, NKAIN4, NKG7, NLRC3, NOL4, NOS1, NPAP1, NPAS2, NRCAM, NRG1, NT5DC2, NTRK3, NUPR1, NYNRIN, OLFM3, OLFM4, P2RX1, P2RY14, PARP15, PARVG, PAX5, PCSK5, PDE1A, PDE1C, PDE4B, PDE4C, PDE7B, PECAM1, PER3, PFKP, PGK2, PIK3C2G, PIK3CD, PIK3R5, PIK3R6, PIM2, PIP5K1C, PITPNC1, PITX1, PLA2G7, PLAAT4, PLAG1, PLCB4, PLEKHF1, PLEKHG6, PLK4, PNCK, PNMA3, POLD1, PPARGC1A, PPIC, PPM1B, PPP1R14D, PPP1R18, PPP6R3, PRDM16, PRDM6, PRKCB, PRKCH, PROM1, PRR5, PRRG4, PRRX1, PRTG, PSD4, PSMB8, PSMB9, PTGER1, PTGER4, PTH1R, PTPRC, PTPRCAP, PTPRR, PTPRU, PYGM, PYHIN1, QPCT, RAB5IF, RAC2, RALGPS1, RALYL, RARB, RARRES2, RASSF2, RASSF5, REG1A, REPS2, RFX3, RGCC, RIBC2, RIIAD1, RILPL2, RIPOR2, RNF213, RPS26, RPS6KA1, RTKN2, RUNX1, RUNX3, S100A6, S100P, SACK1F, SAMD9L, SCTR, SELL, SEMA4G, SERPINF1, SEZ6L2, SFMBT2, SFRP2, SGCD, SH3GLB2, SHISAL2A, SI, SKAP1, SLAMF7, SLAMF8, SLC13A1, SLC16A7, SLC1A3, SLC22A3, SLC25A10, SLC27A6, SLC29A4, SLC2A5, SLC38A5, SLC39A8, SLC7A6, SLC7A7, SLFN5, SLPI, SMOC1, SMOC2, SNX5, SP110, SP140, SP140L, SPACA3, SPN, SPON1, SPRY3, SPTLC3, SRGN, SRPX, SSUH2, STK10, STK17B, STRADB, SUSD2, SYCP3, TAGAP, TAP1, TAS2R30, TBC1D10C, TESC, TESPA1, TGFB1, THEM4, THEMIS, THY1, TIAL1, TIMD4, TINAGL1, TMC5, TMEM154, TMEM207, TMEM236, TMEM86B, TMIGD1, TNC, TNFAIP8, TNFRSF12A, TPD52L1, TPSAB1, TPSB2, TRAPPC4, TRIM40, TRIP13, TRMU, TRPC3, TRPV2, TSHZ3, TSPAN1, TSPAN11, TSPO, TTC9, TTK, TTN, TUBA4A, TXK, UBA7, UBD, UBE2C, UHRF1, UPB1, VAMP5, VAV3, VIPR2, VSIG2, VSTM2A, VTN, VWC2, WAS, WDR18, WFDC1, WNK2, WNT2B, XRCC2, ZBTB16, ZDHHC11, ZDHHC11B, ZKSCAN7, ZNF287, ZNF85

Column: mmc2.xls-list8-Gene_Symbol
Genes (243): ACTA2, ACTC1, ACTG2, ADAM33, ADAMTSL3, AGMO, AKAP6, AKT3, ALDH4A1, ALK, ANO1, AOC3, APBB2, APLP1, ARL9, ARNT2, ATP1A2, ATP1A3, ATP2B3, ATP6V1G2, BCL2A1, BLID, C1QA, CABCOCO1, CACNA1H, CACNB1, CALD1, CAPN9, CCDC125, CD163L1, CD180, CD209, CD37, CD3G, CD48, CD53, CD74, CD79B, CD96, CDKL5, CFL2, CLIC2, CLTB, CNN1, CNR1, CNTN3, CPA2, CRABP1, CRABP2, CREB5, CRMP1, CSRP1, CTSV, CUEDC1, CXCL14, DBN1, DCHS2, DCX, DES, DIXDC1, DKK2, DLG2, DMPK, DNAJB5, DNASE1L3, DOCK2, DRP2, DSTN, DYNC1H1, EDN3, EFNB3, EGF, ELAVL3, EPB41L4A, EPHB6, ERN2, ETV1, FBXO32, FERMT3, FGD3, FILIP1, FLNA, FLNC, FLT3, FPR3, FREM2, GDAP1L1, GJC1, GLIPR2, GNAO1, GPM6A, GPR176, GZMA, GZMK, H2BC26, H3C2, HACD1, HLA-B, HLA-DMA, HLA-DPA1, HLA-DPB1, HLA-DRA, HLA-F, HOMER1, HOXA10, HOXB5, HSPA2, HSPB1, INA, IQCJ, ITPRIP, ITSN2, KALRN, KCNA1, KCNH2, KCNH5, KCNMB1, KCNQ5, KIF1A, KIF22, KIF26B, KIF5C, KLHL29, L1CAM, LAMA5, LAMP3, LGI1, LIMS2, LPIN3, LTBP1, LYZ, MAB21L2, MAGI2, MAPK10, MMP9, MOXD1, MPEG1, MRAS, MSRB3, MTCL2, MYH11, MYLK, MYOF, NCALD, NCAM1, NCF1, NCS1, NEFL, NEFM, NKG7, NOS1, NRK, NRXN3, NT5DC3, NTM, OR2A7, P3H2, PCBP3, PCP4, PDE6G, PDLIM3, PEG3, PHYHIPL, PIK3R5, PLAU, PLCL1, PLP1, PLPPR5, PNCK, PPP1R12B, PPP2R2B, PROX1, PRPH, PSMB9, PTGDR, PTGER4, PTPRN2, PYY, RAB40B, RARRES1, RASGRF2, RBPMS2, REEP1, REEP2, RGS5, RGS9, RPS6KA1, SACK1E, SCN3B, SCN9A, SEMA4D, SERPINE2, SEZ6L2, SGCD, SH2D1B, SLAMF8, SLC14A2, SLC25A23, SLIT1, SLMAP, SMTN, SNCA, SORBS1, SORCS1, SPEG, SPOCK3, SPP1, SRGN, SRSF2, SSPN, SYNM, SYNPO2, SYT11, TACR2, TAGLN, TAGLN3, TLR10, TM4SF18, TMCC2, TMOD1, TMSB15A, TNFRSF1B, TOM1L2, TPM1, TPM2, TRIB2, TRPM6, TSC22D3, TSHZ3, TSPO, TTC7B, TUBB2B, TUBB6, TXK, VCL, VSTM2A, WASF1, WIF1, ZC3H12D, ZFHX4, ZG16, ZNF366, ZNF800
